Paper: PMC12022051 (part 1 of 3)
Gene lists read by software from the paper's tables and supplementary files (Rummagene). Names were converted to human gene symbols, whatever the organism studied; row order is not kept.

Column: 41389_2025_557_MOESM2_ESM.xlsx-Chromatin_organization_list-Unnamed_2
Genes (80): DDX1, RPA1, MTA2, PRKDC, CABIN1, DDX41, BAZ2B, KDM1A, EIF4A3, DNMT3A, CHD1L, FANCM, GATAD2B, SMARCA4, MCM7, HNRNPU, CSNK2A2, SUPT7L, GATA3, BEND3, DHX30, DDB1, LMNB1, DDX5, BAZ1B, SSRP1, TWNK, HMG20A, PARP2, EHMT1, SATB1, TADA2B, RIF1, MECP2, LMNB2, HLTF, UBN1, CHD4, SKP1, TAF6L, CSNK2A1, TRIM28, KDM2B, GATAD2A, DNAJC9, UBN2, DHX9, BAZ1A, MTA1, BLM, WRN, BAZ2A, TRRAP, PHF14, BANF1, SMARCA5, HDAC2, BCOR, HIRA, TOP1, MBD3, CHD1, EHMT2, BPTF, SUPT16H, MMS22L, CHD7, CBX1, WDR5, SNRNP200, ZNF462, MYCN, KAT2A, LMNA, HNRNPC, DDX39A, KMT2A, TONSL, RSF1, RBBP4

Column: 41389_2025_557_MOESM4_ESM.xlsx-siCtrl_KAT2A_ChIPseq-Unnamed_4
Genes (1788): PEX39, PI3, HS3ST2, OLFM1, BDH1, GAP43, TBX19, H4C14, EPB41, SCGB1A1, ZSWIM8, EBF2, NRSN1, HAAO, CFAP77, ASIC2, SUN1, TUSC3, SH2D6, SOX4, FRMD6, ZBED8, ARSA, MPRIP, MPP3, SAMD11, RASL11B, ADAMTS15, DNAH9, ZPLD1, H2AC15, TRRAP, SLC12A1, NCKAP5, GJC1, HHAT, PIK3C3, UNC5C, TCF4, USP17L24, TBC1D2, DNMT1, TGFB3, ASB1, ACE, VGLL3, BAZ1B, SCX, VWA3B, ASMT, TPT1, CDK6, ESM1, SYN2, NOG, UQCC6, MED27, SKP2, CASZ1, RASL10B, SNRNP70, SHF, PIAS4, IRF2BP2, DYNC2I1, TSPAN3, RIPOR3, ETV1, RPL23, PLEKHG2, TERF1, RBL1, ACIN1, KCNE4, ATP6V1G3, PGM1, ITGB3BP, CFAP61, KCMF1, ACLY, POLR3B, FSIP1, CDIP1, SSBP3, CENPQ, CD2, TEAD1, SHOX2, ATP1A1, ADGRB1, ITGA10, PEAR1, NBPF4, GDAP2, CCNI, ESRRB, RPS17, KCNS3, VSIG10, JMJD1C, APH1B, SLC35H1, RPL14, CCDC40, CARD11, GRID2IP, LIPC, ASPHD2, GJA1, NPM1, CLN6, ZFP42, ERCC6L2, CDKAL1, SLC18A2, JUND, CACNA2D1, HEXA, TPO, ZNF22, GPC5, DICER1, MAB21L1, CNBP, DAOA, SLCO3A1, SNN, DEK, SOX9, KANK2, PTMA, ZNF639, ASS1, PPP2R2C, IPO8, SLC1A7, TEX51, NBPF20, SLC16A7, ARHGEF6, NBN, NDRG1, KLHL29, PPARGC1A, HMGCS1, EEF1A1, PSD3, SEMA6D, STK35, TLE1, HEXD, NPIPA7, TMEM38B, EEIG1, RXRG, SNX9, SKAP2, ZBTB7A, H2BC9, MAD2L1, RPS3, PREX1, ITPR2, CACFD1, CMTM8, GOLGA6L9, RBBP5, KLF13, SCHIP1, TEX44, UNG, MTHFD1L, GORASP2, DNAJB2, RNF4, ABCA12, FBXO22, EYA2, PRLHR, LOC102724594, NFASC, ANKRD30BL, UBTF, DEGS1, H4C9, DCAF16, H3C14, H4C11, PFKP, TMEM100, NDUFB11, MDGA1, ZNF596, FAM163B, NGRN, C17orf75, MSI1, LHX8, EIF4G3, RAPGEF5, RRM2, MINDY4, FRG2, ADNP, TBX4, UQCRFS1, ATP1A3, LRRC4, MCM3, ANO3, HS3ST1, ZNF367, PRTFDC1, H3C15, ABCC11, MAP3K21, CHST8, UPP2, USP17L20, TRMT10B, CLDN23, MAP3K14, IP6K3, RAD51AP2, RPS7, STAC2, ATP2B2, HRAS, SMAD5, AUTS2, PRR14, ILF2, ACCSL, IFT56, FN3KRP, PRKACB, TTI1, HAND1, MAFA, SMYD3, PRKDC, RPL19, RTN4, LBR, ARHGAP24, NFATC1, MRPL58, PDS5A, SH2B2, ABR, TIPE3, TTLL8, SRPK2, CTXN1, SGSH, CDYL, NFATC4, ICOS, CBX2, GPRC5B, KPNB1, USP17L17, HINT1, ZFY, RDH14, DUSP7, RFC4, BICD1, NBPF19, TMEM250, EPB41L5, ARL4D, NMNAT3, TMEM247, WDR45B, PWWP2A, NRDE2, KIAA1217, IZUMO3, DPYSL5, YTHDF2, COIL, SRRM4, MAGEF1, NPTN, FEN1, RASA2, HSF2, WAC, HNRNPDL, RNASEH2A, PSMC3, IBA57, MYL10, EEPD1, CSRNP3, ZC3H11B, RAI1, CCSER1, H2AC11, SMAD6, PHC2, TNN, CERKL, XRCC5, KCNG1, SULF2, RAB26, ARHGEF28, FXYD6, VARS2, SHLD3, RPL12, PKNOX2, SMIM13, LIFR, SNX11, TFCP2L1, ZNF529, TMEM163, SPATA18, NDST1, OR4F16, VPS8, SMAD9, CREB5, FANCD2, ABCA5, ARHGEF3, STK38L, ARHGAP25, KNTC1, ABCA1, MARK4, PSD2, RORB, SNRPB, KCNK1, MAPK8IP1, MTMR2, SLC35B1, SCN5A, DYNLT2, NCS1, GIN1, MRPS23, PCDHAC2, BTRC, BRWD1, ECRG4, SGCD, EFNA5, CNKSR3, CLTC, SNAP25, CPB1, COQ8A, H2AC13, MCM6, ZNF467, OSBPL9, CPNE6, TMSB15A, KIF21A, PLPP4, ATAD5, SP1, UBB, TSPAN18, SPTB, RPS6, FMN2, G6PC2, ANK2, H2AZ2, TLR3, PEF1, PWP1, RPL17, CYP11B2, GPANK1, RSPH14, GMPR, SNRPA1, RNPEPL1, CHRFAM7A, CPNE2, STAB1, CD180, ORC2, NRIP1, COMMD4, CCT8, KPNA1, GPR141, MAP3K13, DERA, COPS7B, PRL, KCNT2, BATF3, NDC80, INSC, FCHO1, ACADSB, IER5, HECTD2, DNAJB12, UNC13C, RRM1, CYP27C1, RPS10, TAFA5, CBFA2T2, CCBE1, FAM222A, H2BC5, LMBR1, DPT, RPS6KA2, UNC5A, TFF1, PFN2, C1orf115, UBE2I, EZH2, PCBP2, LIG3, DCTN1, PAN2, PSD, TOM1L1, LRRC37A2, RPL10A, TPD52L1, RAI14, CCDC33, ZFP62, H4C15, EIF4H, ZKSCAN2, LZTS1, SLC29A4, FUNDC2, HS1BP3, MGME1, RBMS3, CD47, CABP7, RAB3GAP2, CHST1, SYNDIG1, THSD7A, ATXN10, SIPA1L3, KIF5C, SET, RPL36, IL26, CIMIP1, CDIN1, TUBA1B, RIN1, KLF4, STX1A, GUCD1, ZFP64, RELN, FAM168B, ZWILCH, NAA11, FNBP4, RUNX1T1, TIGD2, TP53TG3B, H4C2, POLD2, ABI3BP, LRRC37A, DDR2, ZNF267, CCT4, CYYR1, FGF7, INPP5A, PLXNA4, ZNF783, FHL5, PSMA1, KIFC1, BNIP3L, MC4R, ARL1, GPD2, EMILIN2, GPR151, PDE5A, TMIGD2, EBLN2, INKA2, OR4D9, RERG, ACVR1B, RETREG3, CITED4, PKIB, MRM1, HCFC2, PLEKHM1, PDZRN3, NEDD1, RPL35, MRPL15, ACER3, ANP32B, TM6SF2, ZC3H12C, AK4, STMND1, IL24, SELENOT, LOC112694756, RFX3, ROR1, PRKCE, SLC2A1, CYTH3, GFRA2, NUDT12, PTCH1, RTL5, ACTA1, DGKI, RAD51D, PRMT2, HNRNPL, IPO7, KDM4B, NR1D2, SEMA3C, MCM2, RPSA, RFPL4B, WDR11, RASSF6, DENND1B, SMC2, KHDC4, PACS2, PIM1, RPL5, TLR4, NGF, CREBZF, TSHZ3, CAMKK1, RPS18, FAM171A1, ZIC3, E2F1, TTC7B, CRB2, ELAPOR2, COX11, TDRD10, GRAPL, RPS14, SLC14A2, OMA1, H4C5, CMSS1, RPS15A, PLEKHG4B, DPF3, IFT70A, GATA3, TRIM33, EBF1, NAV2, EPHA4, MIDN, GTF2A1, MMS22L, DRD2, TCF25, LUC7L3, NBPF10, HDAC1, FOXK2, CRTAC1, ANKRD36, YJU2, H1-8, HHEX, WBP4, SDK1, TLE4, RPS6KC1, ANK3, DMRTA2, SPR, PRPF39, SERPINB11, CYRIA, EEF1G, MAP1LC3B2, USP17L19, IFNG, CHRM1, MAP1B, H2AC14, KCNS2, RPRM, APLNR, DNAJC10, TUBB, WNK1, RGS18, C1QL3, ATP8A1, RPS4X, AGPAT3, TCF3, ZDHHC11B, SETD1A, CAGE1, TAS1R2, RPL29, TXNRD2, CORO2B, LHX2, ERC1, USP32, MRPL27, NCOA7, FEM1B, DHX8, GLO1, SLC37A3, LRRFIP1, PHLDB2, RPL39, AMY2A, DST, ANTXR2, CCT7, PPFIBP1, DTX1, DDX55, MRPL38, SMC1A, RBFA, DDIT4, MBNL2, YWHAQ, NEUROD1, TIAM1, NEURL3, RASGEF1B, SNRPE, RCOR3, CIROZ, URB2, CROCC, SLC38A1, FOXK1, SND1, PPP1R15B, CRIP2, STAB2, CTNNA2, MRO, CBX3, TOB1, TBX2, EXOSC9, POLE, FASLG, HNRNPAB, TLE6, TMEM132E, PTPN4, FYN, SEPTIN11, TBC1D16, CENPW, RAB1B, COMMD8, SIPA1L2, ATOH7, IPO5, PLEKHA6, RANGRF, TBC1D9, ASXL3, PREP, FHOD3, CKMT1B, RHOU, CTNNA1, USP17L26, SLC39A1, FMC1-LUC7L2, FRA10AC1, IRAK1, DDX3X, CDKN3, LOXL1, CDC42EP4, H4C12, EGFR, GSE1, CMTR1, FBXL7, MEIS1, FBP2, NBPF12, SKIL, ATAD2, DDX31, MYO3B, MZT1, H4C4, VSX2, RBFOX2, CLPB, KMT2A, NANOS1, CDH10, TM4SF4, ANKRD52, RGS1, GRAP, TNRC6C, E2F3, YARS2, FGGY, RPL7A, RBM20, LCORL, PLPP3, MAST4, NOC2L, TMOD2, ITGB1BP1, CPNE4, ALDH1A2, CAMTA1, NAB2, SERPINE2, OPRM1, CCDC167, EXT2, GALNT2, H2AC18, DPF1, ZNRF3, TSPAN33, MATCAP2, ACYP1, ATF7IP, CACNG4, RCL1, UHRF1, SMC4, THOC1, RFX1, TAF5L, MTCL3, HTR1E, SYT17, MYZAP, POLR1E, PDE2A, MEI4, FAM219A, ATXN7L3B, SPATA4, MLXIP, APBA1, USP39, MAP3K7, TESPA1, SCRG1, OPTC, ACBD6, DMAC2L, PLEKHO1, NCK2, CCDC47, NPTX1, CP, PPP1R12B, RPL7L1, FGFBP2, H2BC13, TSKU, PTPN23, SPEG, LAMA5, ARHGEF18, ADCYAP1R1, RNF150, SAG, ZFP36L1, MEF2A, PEG10, SEZ6, PRCC, EIF3A, PPP2R5C, DUT, BACH2, SRSF11, ATP6V1B2, NCAM1, ADGRL2, RANBP1, APLP2, CCNY, RPL4, CHRNB4, SATB2, CROCC2, TDG, ACTN1, DLL3, TUBA1A, ANKRD40, RACK1, CBFA2T3, HNRNPA1, WDR76, REEP5, TRA2B, AMER3, FBXO5, ETV6, CBLB, SLBP, GNS, CACUL1, GRIK3, POLL, TNFRSF19, ISYNA1, COBLL1, PAX5, SEH1L, CDC42BPA, TTLL9, SMAD2, RAD9B, PARP12, SRSF3, KCNB2, SPATA12, FSCN1, LETM2, TFDP2, NKX6-2, APTX, SUSD1, PPP1R1B, ZFX, PNN, MAN2A1, RMDN3, MAP6, AFF1, UBE2B, PDCD2, HNRNPF, MED4, KLF9, SECTM1, ERN1, DCAF5, HSPD1, ADARB1, NFE2L1, GTF3C5, JARID2, LYPD1, MPPED1, FRG1, MSH6, LRRK2, RFC3, USH2A, OR2T1, LTBP1, PPIAL4F, BCAR3, RUVBL1, LAMB1, TGFBR3, C1QTNF2, PPP1R10, RPS26, CHD9, SPRING1, SRSF10, E2F2, PTPRS, AQP9, LMOD1, TPCN1, ISLR, MAPDA, NTPCR, HEXIM1, TLX2, DPY19L4, SLC6A2, AK5, MAPK4, KDM3A, NPIPB3, PDIA5, PRKAG2, CDC27, SMARCD2, H4C13, NAA16, C7orf33, KMT5C, GFOD1, RUMY2, SOWAHB, MPP7, SAXO6, B4GALNT4, TMEM18, CDON, CSGALNACT1, KCNQ5, RAB31, PPP3R2, DPP6, RPL27, FOXO6, SSTR4, RPL13, NPR2, RGS3, FAM180A, BRSK1, LDLRAD3, TGFBRAP1, KREMEN1, SMARCA2, CCDC190, RPS12, ZNF621, GNG12, HES4, VANGL2, DSTYK, BRIP1, ACSF3, AMY1C, FBXO4, YWHAE, GK2, OLFM4, HAND2, RPS27A, SORL1, RAMP1, RPL34, C1QTNF3, CRABP2, FAM86B2, CHRNA7, ST6GALNAC2, FIGN, EYA4, ST6GAL2, ZNF124, FOXD4L5, BARHL1, PPP2R2A, KCNE3, BCL2, TIMP2, CDC7, RPS27L, HNRNPUL1, ZC2HC1A, HDAC9, ERH, LAMC1, JAM3, NARS2, ABL1, KLHL32, NAV1, DGKH, CHRNA3, NHLRC2, NELL2, AGAP1, H2AC20, DISP3, CDK4, CEP120, MTMR12, SMARCC1, YARS1, TAF11, C10orf143, RXRA, CNRIP1, USO1, SYT1, C1orf87, JOSD1, CYP2J2, GULP1, SPATA31D1, HAPLN3, RPS23, GOSR2, EML2, SMARCE1, PRDM11, AFAP1L2, MICAL2, PRRC2B, RABGGTB, SERP2, MGP, CBX5, CMKLR1, RNF187, SPDEF, IGF2R, TMEM117, GRM1, CHD6, ALDH1B1, COL26A1, DAP, LEP, GALNT17, DDX39B, TCP11L2, CNTLN, ZNF491, GMEB2, STXBP1, CFC1, HYKK, FGF1, SEPTIN9, RBM26, SOCS1, SCAF8, RNPC3, PARS2, SSBP2, DCLRE1A, ABCA7, HMGN1, MTSS1, LIN28B, SLC29A1, CD6, NDUFC2, TSHZ2, BRD2, SPTBN4, PUM1, AMY1B, CNOT7, PRSS55, SSH2, FAR2, SCD5, NEUROG2, PPP6R3, COXFA4L2, MTURN, PXDC1, MUC19, CDT1, LFNG, NBPF14, SPATA31E1, H3C13, ATL2, PAX2, C4orf17, ALK, ACOT11, CAND1, ALPL, ZNF595, HNRNPR, RPL38, MGST2, TMEM132B, DOCK2, SSTR2, INSRR, YEATS4, PTPN14, PDE4DIP, PSAPL1, MICAL3, LY6E, CD40, LINGO1, MYO10, PWWP2B, RPS2, PPP1R14A, NXNL2, HSPA9, MRC2, XRCC2, HECTD1, RPL21, LRGUK, BCAT2, RAN, BROX, VIM, BCDIN3D, SPATC1L, CD300A, SYNGR4, ASAP1, TATDN2, FANCI, SNTA1, CCDC196, CDC42EP3, RUFY4, MYL4, MCM7, IPO9, TCF12, ANXA2, CRTAP, TWIST1, ZNF84, YIPF5, GSTA4, RPL24, SLC24A5, CTBP2, TEX14, RPS24, NCAPD3, FCGR3A, CNIH2, EIF4A2, IGF1, SPMAP2, ZC3H4, CASP6, USP17L12, GPR142, GLCE, DCAKD, SATB1, SLTM, RAB3B, ANK1, SLAMF7, RPS15, GPC1, SLC13A4, CEP152, CACNA2D4, ITPKB, GOLGA8B, C12orf42, HMHB1, CPD, LRMDA, ACVR1, CEP112, RDH10, CHD7, EPM2A, NCOR2, DOCK4, PHOX2A, H3C3, H4C3, GPRIN3, RPL7, COMMD9, RBMX, ZNF716, CHSY1, CSTF2T, SVIL, CNTN2, BCKDHB, MTMR3, TCF20, FAM181A, PACRG, RPL26, AKT3, SPRED2, NCOA1, DDX11, KCNJ6, HBS1L, TNPO1, UNK, CSNK1D, SLC17A6, SIRT6, GTF2H2, STPG2, TMEM238L, SCOC, TSPAN11, ING5, ANKRD36C, NEUROG1, HS6ST1, CHST3, TNFSF18, SLC35E1, RPL11, C14orf93, SHD, SPAG6, RPL31, ETNK2, STPG4, RIN2, CCDC182, NBPF11, CHST15, GALNT14, BLCAP, GRIP1, ABTB3, THSD7B, PARD3, ITPR3, STAG2, RP1L1, RFLNA, GINS3, ETV4, ATF4, POM121L12, KISS1, P2RX4, CRHR1, PRG4, AKAP7, RHOC, CDC50B, HNRNPH3, VTCN1, HNRNPA2B1, TMC6, OSBPL3, BEGAIN, SUCLG2, SERAC1, CD9, ROBO2, POGLUT3, LARGE1, C1QL1, SCAND3, IQSEC3, E2F6, EIPR1, HIPK2, SETD2, STMP1, ADCY9, PHOX2B, ITGA1, SYT7, SP2, PRKAA1, ZNF846, EPHA6, GABPB2, C2CD4A, ITGB1, RPL15, SEC61G, TMEM108, UBAP2L, BCL11B, KIF21B, FAHD2B, PDE4B, CA10, FARSB, RGS7BP, RPA3, IQGAP2, FAM229B, TBL1XR1, DUSP14, CYP1B1, RALGAPA2, GMNN, PLXNA2, TRARG1, TGFBR1, SF3A2, POMP, PHLDA3, FURIN, SLC30A10, PTPRU, CPSF4L, CDCA7, UTP25, KMT5B, YKT6, ZC3H15, NHLRC3, ADGRL4, LRP6, PPIAL4E, METTL2B, DSCAML1, CCDC60, RTN4RL2, NRTN, PPP1R3C, RTBDN, GCA, RIOX2, C2CD4C, RAB5B, TMEM130, HS3ST4, RPL41, TIFAB, NPLOC4, DNM2, ATP8A2, RFC2, CRYZL1, ATXN1, GPR12, MTFR1, ABCD2, CWH43, LPA, NHLH1, EVI5L, STC1, EME1, SNX29, RIMOC1, POLA1, RGS21, MLN, H3C1, CAP2, ID4, SLC8A1, DCDC1, FRG2B, WASF2, MAP7, TNRC18, DDX50, FANK1, NUDT19, DDX59, HDAC2, PLCXD1, WASF3, RPL37, RPE, CCDC136, FIBCD1, PUM2, ALPK1, PANK2, AP4M1, DYRK1B, CENPM, NUP85, ZBTB18, H2AC19, CXXC5, CAPNS1, PDZRN4, RPL27A, VAV3, ACAD9, GSG1L, IGFBP5, APPL2, NFIB, C14orf132, PLXDC2, CCDC117, H3Y1, ZNF703, CIRBP, SAMD14, DDX6, NTNG2, GEMIN4, RITA1, SDK2, EXOC6B, CPLX2, RBM14-RBM4, ZBTB46, KCNK9, H3C2, PAGR1, CCNT1, RET, FIGNL1, MAPK1IP1L, SBK1, AKAP12, MMD, NOTCH2NLR, GJA10, SOX5, MTERF1, CDKN1A, SLC26A7, APCDD1L, PYY, CFAP36, IGDCC3, ADPGK, RBFOX1, ADGRL1, C7, PTPRC, HDGF, RMND5A, MCM4, ARC, ST8SIA2, PDE7B, MTF2, POGZ, TPK1, PRPS1, USP17L22, FAM13A, SRSF7, UBE2E1, SIX2, SUDS3, PRDM1, ALG2, RPL32, SSR1, PROX1, ELK3, QSER1, HNRNPLL, ATIC, JMJD6, PATJ, CSNK2A3, LMNB1, BRF1, TBL1X, PRIMA1, BCL9L, KRR1, NRP2, ASIC1, USP17L13, FAM25C, PCBP3, ATXN2L, PODXL, CNGA3, RFC5, EEF1E1, SLC10A2, RALGDS, CCDC88C, SH3GL2, CUEDC1, NRXN1, CPSF6, RARA, RPL37A, RBMXL2, CCDC200, GNG8, DLX4, NBPF1, PIK3C2A, ATAD2B, POLR3GL, KLF7, GPAT4, ZNF704, RAVER2, ZNF608, FH, CALN1, MYNN, GADD45A, NPVF, APP, MAPK13, DHRS7, TMOD3, GLI2, GREM2, LIMS1, NOLC1, SEM1, USP17L28, MRGPRE, NBPF6, MYH15, ZNF575, ADRA1A, PPIF, HELLS, TIMM21, MYO18A, LSM5, DTL, ASIC4, UBE2U, HACE1, PSMC3IP, TACR1, AFF3, GPR68, HK2, ARHGAP11A, ZNG1E, INSYN2A, TWSG1, CFAP20, CLNK, MOBP, SCARB1, CAPN9, GMDS, JDP2, KIAA2012, TP53BP2, SIL1, CIC, SPRY3, GOLM2, CHAT, AKAP6, MCC, AQP6, RUNX1, CHRM2, CDK15, GYPC, TSN, SETBP1, RAD51C, TUNAR, INSR, PCGF1, GBX2, GPRC5C, CREB1, DMRTB1, ICE1, PTX3, KCNC1, ELOB, GOLGA8K, DCLK1, USP1, PRIM1, CFAP95, TIMM23, PTPRG, FSHR, ATP5MC3, H2AC25, FAM20B, RPH3A, H2BC18, COLEC12, RPL35A, RIIAD1, CLCA1, GLI3, MEX3B, TLE3, FTH1, TPM1, PPFIA4, LDHB, CKMT1A, SLC30A8, CTNNB1, RPLP0, KICS2, ZNF281, RUMY1, CRYZ, STRA8, PHLDA1, ANKRD60, LAMC2, PTP4A3, GLIPR2, GSDMC, H3C8, HLF, PPP2R3C, ZSCAN12, SLC35E2B, REPIN1, CENPO, UBE2C, RPL18, SLC22A31, SF3B3, RNF8, GABRB3, LYZL1, TLK2, ESRRG, MYRFL, SRSF1, LOXL4, ARHGDIG, CITED2, MTCH1, IDUA, KDR, PDE3A, TSPAN9, B4GALT6, RTTN, EEA1, VPS45, ARIH1, FZD1, DOCK5, CDCA2, DENND2A, PDLIM1, SSH1, H2BC17, SLC35F1, STAMBP, DRC8, TRIM14, MELK, PYGO1, NEUROD6, SLC1A1, CTDSPL2, CSRNP1, PRRC2A, COL5A1, TCEA2, SYNE1, SPNS1, SLC60A2, SCAF4, CSNK1E, CALM2, RPL36A-HNRNPH2, CEP164, DACH1, SRSF6, NBEA, CACHD1, NACA, GPR174, SNRPD1, CHGA, CDC42EP2, STAG1, MSI2, BMPER, USP17L5, SEC31A, ADGRA2, INSM1, DNAJC6, ENTPD6, LINS1, PCP4L1, STON1, H1-2, CDC6, KANK4, SMAD7, CERK, TUSC1, EIF3D, RFX4, COL21A1, CRABP1, NONO, POPDC3, SYBU, MFAP4, ELAVL3, AIG1, ANP32E, TPPP, TIPIN, ZNF655, ZBTB10, RPS3A, H3C4, GTF2IRD2, ZNF423, BAIAP2, TMPO, CLSTN2, UBA2, GABPB1, SERBP1, OVCH1, ANKFN1, MYO16, SRGAP2, TUBA3E, GNA12, POLE4, SLC25A25, ZNF521, ACOX3, IFFO2, CKAP4, HNRNPA0, CCDC3, CCN6, SYNPO, NEUROD4, KCNH8, RNPS1, MEIS3, NR4A1, TMEM119, EIF4G1, FRMD3, E2F7, IGFBPL1, PLPPR4, RPL6, SLC20A1, SIAH3, SSB, SEMA4F, USP3, DEFB104B, NME1, GRIK5, NUCKS1, FAM76B, EEF2, RPL9, HACD3, MATR3, HMGA1, GRIN2D, INO80D, PRDM5, RGS7, CIB4, SKA2, CCDC85C, RCOR1, HUS1

Column: 41389_2025_557_MOESM4_ESM.xlsx-siMYCN_KAT2A_ChIPseq-Unnamed_4
Genes (439): RCOR1, SETBP1, GRID2IP, CROCC2, CYTH3, RPS10, CLEC16A, FZD1, PLCL1, C1QL3, CEP152, CMKLR1, ATAD2, NPR2, PYY, CHID1, PWWP2B, CORO2B, SP2, EIF4G3, HACD3, COL26A1, CDC42EP4, SSTR2, PREX1, COMMD9, XRCC2, GMDS, SULF2, GRIK3, CDC27, CLCA1, CCT7, XRCC5, RPL31, KCNK9, CIB4, HIPK2, STAC2, NOG, ABR, PRPS1, H2AC11, ABL1, UNC5A, NTRK1, NPY, CCT4, PHC2, PARS2, SLC30A10, RPL15, CEP164, EFNA5, MTERF1, GPR52, NTNG2, CHSY1, ZNF655, LRMDA, DDX50, RET, RPL29, BTRC, RNLS, APCDD1L, PRG2, ZFY, ETV5, ZNF512, RPS15, AMER3, TSPAN11, DPT, SRGAP2, CDCA2, CPNE2, NCAM1, TRAM2, DENND1B, FGF1, ANKRD30BL, RPS3, TM6SF2, RPL23, CD9, NPTX1, HS3ST4, EIF4A2, TPCN1, DYNC2I1, FASLG, NR5A2, SPEG, SCARB1, RPL39, LEP, SP100, MTURN, SKIL, ARSA, NCS1, SND1, ADCYAP1R1, RAB26, DCLK1, TCEA2, RBMS3, TLR4, IDUA, YWHAE, EN1, CRYZ, SF3B3, MC4R, TGFB3, LMOD1, MUC19, PHOX2B, DST, CD300A, ZNF285, PKIB, ARRDC3, NRP2, SEPTIN11, CXXC5, KCNG1, CYP1B1, FRMD6, SHF, ZNF716, PARP12, SMARCA2, TMEM132E, SPOCK3, KCNS2, GALNT17, EML2, MCM3, MRGPRE, GK2, FSIP1, ABCA1, ZBTB7A, CHGA, MAP3K13, MYO3B, CSNK1E, APBA1, AQP6, MAP3K7, PPIAL4E, ANKFN1, ADGRL1, MTHFD1L, RPL9, HACE1, GPD2, RAI1, CYP27C1, CTNNB1, FCHO1, EEPD1, HHEX, TMEM38B, CACNG4, RPS14, PLEKHG4B, CFC1, RPL37A, CNTN6, DUSP14, SLBP, PFKP, KCNE3, GLI3, RNPS1, IGFBPL1, MTMR3, RPS3A, BARHL1, MGST2, TIMP2, UBE2I, CHRNB4, CREB5, RXRA, RPL37, RPS7, BATF3, GFOD1, LPA, RPS8, ST8SIA2, DHX8, ARHGEF18, BCKDHB, CRHR1, ISYNA1, H3C3, NFE2L1, DDX39B, IQSEC1, CCDC42, OPRM1, ALK, ADGRL2, SEM1, ARHGDIG, COQ8A, USH2A, RPL35A, ARID5B, RBL1, KREMEN1, RPL36, GSG1L, RPL27, LARGE1, ITGA1, ADPGK, GHITM, AMY1B, H2BC17, RBFOX2, DDX11, NKX6-2, SCD5, INSC, SMAD7, ANK1, ROBO2, DCLRE1A, CSRNP3, BMPER, GRIN2D, PEX39, RPL3, CCDC33, RPS4X, TLE6, RASL11B, EGFLAM, SPR, HHAT, TBX4, CABP7, TESPA1, SHD, SLC26A7, TNRC6C, TEX51, IGDCC3, CCDC3, MYT1L, RPS24, GSE1, RABGGTB, RPL24, PPP2R2C, TLE3, BCAR3, WDR11, RPS18, CASP6, FAM181A, PANK2, NARS2, FRG1, CDCA7, ZNF423, STC1, PARD3, RPL34, DDIT4, MPP7, RXRG, SYT17, TMTC1, TMEM130, PCGF1, CCBE1, RPL10A, SOBP, CRABP2, PHF12, C1orf87, TLX2, EEF2, H4C12, PDE2A, RACK1, PHRF1, FGGY, IL26, NDRG1, RPL7, SNN, SIK1, IER5, RELN, TGFBR3, ELK3, IGF1, CMTR1, CA10, CERKL, SPATC1L, RAMP1, GSTA4, FMN2, SEMA6D, HDAC9, NAA11, TCF12, RPL11, H3C6, CASZ1, KLF13, SCN5A, RUFY4, UTP11, GPR174, RPL32, CHST8, PDIA5, RPS17, IFRD1, CHD6, PRRC2A, KISS1, RPL7L1, KRR1, TLK2, NCOR2, ATP1A1, CDKN1A, RBMXL2, RBBP5, NBPF20, CDC50B, B4GALT6, CWH43, SSBP3, CPLX2, MSI2, GABPB1, CNGA3, PKNOX2, FRG2, CDC42EP2, RPL6, RPL13, ST6GALNAC2, RPL35, NFATC4, DMRTA2, SMAD6, CHRNA3, ADAMTS15, AQP9, MINDY4, GALNT14, CSNK1D, CNKSR3, CACNB2, TPD52L1, NFIB, ETV6, ZNF575, APP, LAYN, GMEB2, PCBP2, RAD51AP2, RFLNA, ZBED8, GCA, ESRRB, PUM1, AIG1, H4C9, ETV1, NBPF6, FLRT3, RP1L1, OSBPL3, CDC42EP3, PIM1, MTFR1, PAX5, KDM4B, NCOA1, MAP3K14, SLC1A7, C17orf75, RPL17, TM4SF4, TSHZ2, NBPF10, TLE1, CITED4, CCSER1, TBX19, RPL7A, ANXA2, SNRPB, HAAO, CCDC190, EMILIN2, RTBDN, CUEDC1, LYPD1, TFF1, PYGO1, CSNK2A3, RPS2, CCDC85C, TBC1D9, MTMR2, H3C2, H4C6, KCNQ5, ESRRG, RPL5, PDE7B, CIC, RPL8, LY6E, SIX2, SPTBN4, LYSMD2, CTNND2, TRA2B, HS6ST1, MBNL2, E2F3, RPL38

Column: 41389_2025_557_MOESM5_ESM.xlsx-Down_1_25fold_p_0_05-Table_S4_Gene_expression_changes_after_genetic_silencing_of_KAT2A_in_IMR32_cells_for_48_h
Genes (387): WDFY2, PRDM8, PIGW, CDCA7, LDHA, KIF18B, MOB3B, PIANP, ZHX1-C8orf76, GABRB2, PPP1R18, RFC3, MBD6, MGAT4B, PRDM1, RER1, TTC39C, ADAMTS9, TLE1, DYDC2, VCAN, JUN, SUPT16H, LTO1, RREB1, REL, FAM171A1, ABCC1, SLCO5A1, NT5DC3, ZBTB44, VIP, TUBB2B, BRCA1, ARHGAP11B, MCM6, MEIS3, TMED7-TICAM2, SFXN2, TSLIG1, ATP1A1, GOLGA6L10, ZNF710, TMEM267, FJX1, BEX2, MTCL3, CPAP, DGKH, NENF, ISL1, EPB41L2, PTGES3, TCF7L2, SRRM3, CEP152, CCNE1, TPK1, MIS18BP1, MCM7, CEP20, TAF1L, ATAD5, ZNF587B, SLC25A32, NPIPB12, NAT10, HMG20B, ADIPOR2, DMD, ST3GAL1, MAP3K4, POLQ, IMPDH1, BCL6B, CYB5D1, AGK, JPH1, TOX3, AFMID, VGLL3, CEP43, ESYT2, PAWR, BAG1, MTSS1, SNAP23, GIGYF2, POMT2, EYA4, TRIP13, HIP1, CCDC39, NRARP, STUB1, PEA15, LOX, MTX1, FOXN2, CITED2, RAD51AP1, MFAP1, UGDH, ZIC3, PAQR5, HSPBAP1, UTP20, SH3BP2, RIPK2, GUCY1A1, LRIG3, MRTO4, E2F4, CRYBG3, TRPC4AP, GRIP1, PGD, PABIR2, YAP1, NEK4, DENND5A, XRCC2, TEAD2, ZNF850, MLLT6, PCDH18, NBPF8, GINS2, AMD1, HMGB3, RND3, KIF15, MBOAT7, SCRT2, MPP3, ORMDL1, OAF, KAT2A, PLCXD1, VEGFA, KDM6B, SLC6A15, ZNF783, GPR63, ADAMTS20, HNF4G, TOMM5, NFIC, NAB2, TRERF1, TAF3, LYPD1, MTBP, ZNF217, REST, YRDC, CCDC150, ANO3, NBPF11, TRIB1, NKX2-4, ZFP36L1, FMN2, RESF1, PTPRK, PLAGL1, KCTD6, SLC25A28, TFRC, TFB2M, RFXAP, RORB, NDNF, FABP5, PAGE1, USP6NL, TGFB1I1, TAF4B, KANSL1, SH3BP4, IGF2BP2, ZEB2, KLF11, BUD13, KCNG3, CHD7, PAICS, CHAF1A, AADAT, HPDL, PTCHD4, BAMBI, IBTK, DZIP1L, TECR, CDC14A, CCDC77, SDHAF1, APEH, SEMA3A, CABLES1, BMPR1B, NRP1, GEMIN5, NPIPB5, PER3, ILRUN, KCNH8, CXCR4, BCOR, FLRT3, ZNF492, C18orf32, SLC25A1, WDR5, DDN, CECR2, MYB, DHX33, SETD1B, EXOC7, LARP1B, IDH1, UBE2D1, ZNF512B, GAR1, RPL17-C18orf32, KIT, TICRR, NOP58, SLITRK4, MAU2, FGF13, ZBTB2, NASP, ORC1, DENND11, EEF1AKMT3, RSAD1, CEP57, SLITRK5, DGKB, LRP1B, BAG4, RRS1, SLC22A23, STK38, NPR1, SLC45A4, RNF220, NOTCH2NLC, RCN2, PRRC2C, RAD51C, CCKAR, SAP30, CBX2, WDR76, TIMM8A, UBE2O, PPIH, GTF3C5, ZNF883, PCDH10, ZNF827, ZGRF1, ZNF362, FBL, XYLB, PAXBP1, ISG20L2, PDF, DNAJC2, DNAAF5, NPIPB4, RAD51, HMG20A, LY6G5B, C6orf120, UBE3B, PDAP1, PREX2, TEAD4, SNAPC4, DKK1, L3MBTL3, CCDC88A, ZNF202, TSC22D2, CBLB, RPL22L1, BARD1, HABP4, RCAN3, GALNT4, CIBAR1, FRMD6, SH3BGRL2, TBC1D4, TFAP4, ZNF48, CERK, PRTG, PSEN1, STARD9, SAMD4A, TADA2A, TTLL5, ANP32E, CREB5, FRAS1, MAP7D2, LPCAT1, SERPINH1, TMEM101, ANO6, SMAD3, RAB22A, MCM5, SUZ12, POLR1G, MEX3D, FHOD1, KCNQ5, RNF167, STX2, GAK, MEMO1, NEUROG2, EFL1, BEND6, RPL27A, CHRM2, PPP1R12B, SIX4, CIZ1, MXI1, PGRMC1, MRPL24, PIGX, JADE2, SMARCC1, DAP3, E2F2, PROS1, SVIP, ADAMTS1, ANKRD36B, MOB3A, E2F8, CDH24, PEG10, ANKRD13B, SASS6, IFRD2, SEPHS1, DOT1L, PCGF3, ARF5, FEM1A, CENPE, CA5B, GLDC, DIPK2A, WDR35, TBKBP1, SHLD3, INSIG1, CTC1, LRATD2, MAP3K7CL, TRIT1, LHX9, WEE1, MCM10, DUS1L, FHIP1A, TIMM10, NEMP1, PTX3, BAZ1A, UPF1, THUMPD1, VIM, GOLGA8A, THAP4, TGIF1
